Source: Rummagene, which extracts columns of genes from supplementary tables. Genes are given as human symbols even where the study used another organism, and not in the table's order.

Genes (10): ACTA2, COL1A1, COL3A1, COL6A1, FAP, FGFR2, GAPDH, MCAM, POSTN, TWIST1
Column: jci-134-179472-s182.pdf-1-Gene

Genes (35): ACTG2, ADAMDEC1, BMP7, CCL11, CCL13, CD34, CHI3L1, CNN1, COL1A1, COL3A1, CTSC, CXCL12, CXCL14, CXCL6, DES, F3, FABP5, FAP, FGFR2, FNDC1, FOXL1, GREM1, HHIP, MCAM, MMP11, MYH11, NOTCH3, NT5E, OGN, PDGFRB, RGS16, RGS5, RSPO3, SOX6, TWIST1
Column: jci-134-179472-s184.xlsx-Fig_2B-Unnamed_0

Genes (40): AFF1, ARNT2, BATF, BATF2, EGR2, ETV1, FOSB, FOXC1, FOXL1, GATA3, GLIS3, HES4, HEYL, HIC1, HIF1A, MEF2C, MEIS3, NR1H4, NR2F1, NR2F2, OSR1, OSR2, PITX1, PRDM1, PRRX2, RBPJ, REL, RORA, SLC2A4RG, STAT2, TCF12, TSHZ1, TWIST1, ZBTB2, ZBTB38, ZEB2, ZFHX4, ZKSCAN1, ZNF462, ZNF536
Column: jci-134-179472-s184.xlsx-Fig_3E-Unnamed_0

Genes (40): ATF6, BATF, BCL6, BHLHE22, ELF1, ELK3, ENO1, FOXL1, FOXO3, GLIS2, GLIS3, HEY1, HIF1A, HINFP, HIVEP1, IRF7, JDP2, KMT2A, MAFG, MEF2B, MITF, MNT, NFATC1, NR1H3, NR2F2, PPARG, PRDM1, PRRX2, REL, RUNX2, SREBF1, SREBF2, STAT6, TCF12, TCF7L2, TEAD1, TEAD3, TWIST1, UBTF, USF2
Column: jci-134-179472-s184.xlsx-Fig_3F-Unnamed_0

Paper: PMC11405050
